Paper: PMC4857170
Source: Rummagene, which extracts columns of genes from supplementary tables. Genes are given as human symbols even where the study used another organism, and not in the table's order.

Column: srep25368-s1.docx-0-Gene
Caption: Supplementary Information
Genes (6): KCND3, ABLIM1, PICALM, RBFOX2, TSC2, RBFOX1

Column: srep25368-s1.docx-2-Gene
Caption: Supplementary Information
Genes (18): RBFOX1, PAX6, DCX, SOX2, SV2B, TBR1, RBFOX3, SNRPN, TUBB3, MAP2, FRZB, GABRA3, AXIN2, S100B, GAD1, RBFOX2, UBE3A, NRXN1
